Paper: PMC13670450
Gene lists read by software from the paper's tables and supplementary files (Rummagene). Names were converted to human gene symbols, whatever the organism studied; row order is not kept.

Column: v1.xml-Table_4-Gene
Genes (9): CREBBP, EGLN1, EGLN3, HDAC4, HIF1A, HIF1AN, SMAD3, TP53, VHL

Column: v1.xml-Table_5-Gene
Genes (7): CREBBP, EGLN1, EGLN2, EGLN3, ELOC, HIF1A, TP53

Column: 12862_2026_2562_MOESM1_ESM.docx-1-Gene; 12862_2026_2562_MOESM1_ESM.docx-2-Gene; 12862_2026_2562_MOESM1_ESM.docx-5-Gene; 12862_2026_2562_MOESM1_ESM.docx-7-Gene
Genes (26): ARNT, BMAL1, CREBBP, CTNNB1, CUL2, EGLN1, EGLN2, EGLN3, ELOB, ELOC, EP300, HDAC1, HDAC4, HIF1A, HIF1AN, HSP90AA1, HSP90AB1, HSPA4, MDM2, RACK1, SMAD3, SSX4, STAT3, TP53, UBC, VHL

Column: 12862_2026_2562_MOESM1_ESM.docx-3-Gene
Genes (6): CREBBP, EGLN1, EGLN2, EGLN3, ELOC, TP53

Column: 12862_2026_2562_MOESM1_ESM.docx-6-Gene
Genes (8): CREBBP, EGLN1, EGLN3, HDAC4, HIF1A, HIF1AN, SMAD3, VHL
